Paper: PMC5952342
Source: Rummagene, which extracts columns of genes from supplementary tables. Genes are given as human symbols even where the study used another organism, and not in the table's order.

Column: Supp_Tables1-5.xlsx-Supplemental_Table_2-Supplemental_Table_2_Aging-related_genes_in_top_three_significant_modules
Caption: (9,10). The age distribution and the frequency of lymphocytic thyroiditis (LT) are presented in **Supplementary Table S1**  Supplemental data
Genes (926): CALU, POLL, GSPT2, CD52, GORASP2, ITGA2B, RGL2, OXER1, GLRX3, ME1, LEMD3, CDC123, C1QBP, SLC6A16, PSMA3, NANP, MYH7B, SLA, MRPL22, FAM162A, KCTD21, TRUB2, NOL11, FANCG, DHX8, MED18, CTR9, CLEC2D, CDC42, TMEM33, IFT70A, ACAT1, TPI1, SHOC2, COPS7B, USP38, PDCD1, EPN2, USP14, CRMP1, SRP68, EMC8, SMG8, HCCS, POLR2B, GCLC, ARHGAP45, KATNBL1, RASSF5, CDAN1, IMMT, TKT, TCIM, JAGN1, CD7, NSUN4, PTPN7, DNAJA2, TUBA4A, AIFM2, DARS2, CRTAM, MMUT, UFD1, TXNRD1, MSH6, SLC25A27, USP7, PSMD12, TSN, PSMA4, TRAPPC8, HSD17B3, TSFM, TUBA1C, KLRB1, RAB37, PHYKPL, LAPTM4B, PCNA, GGA3, COP1, STOML2, ARGLU1, HSPA9, RASAL3, HMOX2, STAT4, MICAL3, POM121, CYP2D7, PKM, PLRG1, ITGA4, ZNF692, TRIM24, GFI1, RANBP10, UNC13D, HADHB, GZMM, VPS26A, NQO1, SMC3, NADSYN1, KIFBP, TMEM209, CDC5L, SON, PSMG1, PJVK, ZAP70, CLCN3, TAX1BP1, CLEC1A, THOC1, API5, TBX19, CLK3, RPA1, CEP164, VPS25, CSAD, NKG7, CARD6, S100PBP, TAF8, NAT1, MUL1, PSTPIP1, TNFRSF25, CDK4, ATG3, FCHO1, PRDX1, C14orf119, C5orf22, MED12, FH, SAMD3, G6PD, CNTROB, IARS2, ATP5PB, SCFD2, DCT, GHITM, MTREX, TIPRL, SIDT1, MARF1, DEF6, BNIP1, CSNK1E, HSF4, PRRT1, TMEM102, PREP, SCNN1D, CHUK, SEC24D, PSMB2, RRAGA, ARHGAP33, SLC25A3, PLAA, MAP4K1, SMU1, LCMT2, MCCC2, CD96, SLC61A1, MYBL1, CYP51A1, TOMM40L, POLDIP2, FCRL6, PLEKHH2, NDUFS1, HDAC6, MRPS14, MIPEP, VCP, MRPL47, AKR1C1, FBXL5, SEC22B, FTSJ1, SLC25A24, HBA2, NDUFA9, UGT1A6, BRPF1, PCCA, ITGAL, POU2AF3, GSTM2, PBDC1, TMEM192, EIF2AK3, BLVRA, VMA12, TBX21, MRPS22, RAB1A, MRPL27, ANXA7, TRAF3IP3, CCDC88B, BRCC3, APBB3, CCT2, TM9SF3, CCHCR1, USP10, PRRC1, DECR1, DDX20, WBP1, TP73, SLC27A4, ANKS3, CDK5RAP3, GABBR1, ATG16L2, CD28, FEM1B, MRPL35, IZUMO4, POLR1B, SMPD1, VPS18, PSMD14, CAP1, PWP1, CTLA4, AIMP2, YWHAQ, BAIAP2L2, N4BP2L1, PHAX, LIMD2, UQCRC2, UBIAD1, ACO2, SLC39A7, MAPK1, SMARCA5, YRDC, IP6K1, MACROH2A1, UCHL1, ZNF471, WAPL, RAB5C, ZC3HC1, PPP2CA, TST, ARID5A, AAGAB, FUCA2, CYTIP, ZNF385C, CD8B, DEGS1, MOCS3, IL2RG, SPRTN, ZNF83, AP1S1, EPOR, COPG1, ATP6AP1, FMNL1, ARHGAP9, EIF4E2, CHAMP1, MTCH2, NSMCE3, TTC1, TOP1, ARCN1, USP12, AKIRIN1, DDB1, SLC30A6, CCNL2, ABCD3, CENPT, SAMD10, SAR1B, PNPLA7, YWHAB, ATP6V1A, TOP1MT, TRMT5, IMP3, KIF21B, DTHD1, NSDHL, ZFP90, PHF20L1, SSBP1, UBASH3B, GEM, POGZ, BHLHE40, PRELID3B, OSBP, TIGAR, TMEM74B, TUBB4B, MDH1, CNPPD1, MARS2, ASB8, EMG1, POP4, CD3D, SYAP1, GFM1, MCMBP, CLTC, PPOX, PARP6, KCTD13, POLR1F, NUMBL, MRPL44, ZDHHC5, ANKRD10, TFAM, ICOS, CSTF1, GOT1, MRPS23, PLIN3, DDX18, MAD2L1BP, MGST1, HK1, NFU1, ZBTB25, NPHP3, SSR3, HSD17B4, TUBB2A, SRBD1, CUL3, ZFP3, EPHX1, CCDC154, NCKAP1, ETFA, NARS1, SDHA, MRPS35, CARMIL2, UFSP2, FAF2, METTL1, PITPNA, YTHDF3, CCT5, PAFAH1B2, RUNX3, KEAP1, TP53RK, IDE, ABCA10, LAMP2, ATXN7L2, EPRS1, EIF4A3, AIFM1, RIC8A, CBR1, ANKZF1, NAA20, SAXO4, COA7, MRPS11, ANKEF1, PSMD11, AP5M1, ELP3, ZNF337, DHX9, TSPOAP1, SPTY2D1, CD6, TADA2B, UTP3, EOMES, MAPRE1, SSB, ADGRG1, PSMD2, GMPS, XIAP, ADGRG5, PPP6C, EIF2S1, PHKB, PLA2G6, FITM2, LACTB2, TAGAP, TM9SF2, YKT6, PRPS1, UBE2J1, OSBPL7, SLC35B2, ABT1, TSPYL5, LY9, HACD3, PYHIN1, CD48, TSLIG3A, GOLGA5, TIMM17A, ZBP1, PSMD13, GZMH, DBR1, CFAP70, BRF2, CCL5, PRPF19, PHF1, STRAP, TRAT1, PSMC4, ATIC, ZSCAN25, LCAT, GTF2B, NDUFAF1, ASF1A, ACOX1, ERH, SLC25A4, UNG, SRP72, SLFN12L, EID2, CARD11, ARF4, SAMM50, ZNF800, GSPT1, RUVBL1, ACAP1, TUBG2, CST7, PEF1, PLEKHB2, UBE3C, HAUS5, PIR, SNRPB2, IFRD1, MS4A1, ZNF683, G3BP2, XRCC6, PCED1A, PPME1, CCDC47, SUMO4, TDRD3, CD247, DTX3, EP400, TMEM91, ABTB1, METTL17, AKNA, USO1, DTD1, GRWD1, PRKAG1, DONSON, HARBI1, XRN2, GTF2E1, GPRASP1, PTPRC, MAPK15, TMEM9B, TBX3, UBQLN2, MBOAT1, TFRC, MYO15B, AP3B1, DERL1, AKR1C3, PPP1R8, GABPB1, PABPC1L, PTGS2, PARS2, AOAH, TIGIT, LUC7L, NTN5, PPA2, DDX52, CYCS, ORMDL2, RUNDC1, TBX6, ABHD5, ZNF248, BCL9, DCTN5, ARMH3, POLR3B, CLPB, EAPP, ZBTB3, IL2RB, RAB7A, BRAP, APEX1, AIMP1, CPSF3, SLC25A5, SLC7A11, COPA, BPNT2, LCK, HTATIP2, TUBB, DLD, ZBTB9, ABRAXAS2, SH3GLB2, TMC8, ASTE1, APEH, FAM193B, SNX2, TUBA1B, DENND1C, CD5, ADO, NDUFV3, PDE12, AMT, ZNF689, FEM1A, TIMM23, DHX29, RBM6, ASCC1, RASA2, CAPN3, XPR1, DCAF7, RAB11A, SPPL2A, GBP5, SUPT16H, MRM3, CHKB, MFAP1, L3MBTL1, STPG3, INO80B, MRPS18C, MATK, PTPN22, RGL3, HAT1, ACBD3, UTP23, SPIN1, LRRC47, GSR, PSMA5, MRPL13, NNT, PRMT3, CNDP2, SNIP1, PGAM1, PARP15, RPL7L1, PGK1, N4BP2L2, LIPT2, WDR59, NUP133, RTL6, CXXC1, PDHA1, WDR27, PHKA2, NDUFB5, ATP6V1H, NIBAN3, ITK, MBD1, CCDC71, TRMT10C, MICALL1, NCOR2, SF3B4, ARHGEF7, SEC31A, CD8A, CXCR4, ZNF577, MRPS18B, TMEM185B, BRME1, ARFGAP2, PPM1G, EGF, CFAP91, MTHFD1, BTN3A1, TOMM70, AKR1C2, CHTF18, NUP210, ZBTB39, RTCB, CPSF2, FASTKD5, GLB1, DHDDS, PDHB, PCNX2, ZBTB6, TSPYL1, C6orf47, ALDH18A1, MRFAP1L1, ZNF211, KAT2A, PIGM, TNFRSF14, HMGB1, TALDO1, CUBN, CAPRIN2, COPS3, NISCH, TMEM127, MIEF1, RBM5, KPNA3, LAT, TUBG1, PCBP1, WDR46, GLYR1, P2RY10, HMGCR, ATP5F1A, SAR1A, EDC3, TCIRG1, RNF6, SCAMP2, SHFL, WDR36, NLN, SNRNP40, LAG3, HBB, LMNTD2, CPT2, LRRC37B, ELOVL1, NSF, AMBRA1, ACD, MED27, SH2B1, DYNC1LI1, BPNT1, ILF2, PSMA6, GPATCH3, PSMC2, HPS6, PSMA1, FECH, CSTF2T, CD244, QTRT1, EVL, XRCC5, CBX6, NIF3L1, FASTKD2, TOE1, TTPAL, PPIF, FARSA, HBA1, THEMIS, DLAT, PSMD1, SEC31B, TXN, RAN, OGDH, SDHC, POU6F1, RAB10, PCCB, RASGRP1, DPP3, CEBPZ, USP5, NOMO2, AGBL2, RBBP4, UBQLN1, FCRL3, GPR174, KDM3B, TBL2, ZNF875, PRRT2, AP3M1, TRIP10, ABCC3, FAM120A, OSGIN1, ACBD4, PIGW, XPO5, DPH7, HIGD1A, PSMB1, ELOA, YTHDF2, IDH2, AARS1, SUGP2, ROBO3, C1QTNF6, UCHL3, DRG1, THBS3, INTU, ECE2, TNK2, HADHA, SEC13, ABCB6, MRPL46, TRIP12, PSMB5, TACO1, LSM12, FAM111A, RPUSD2, AAR2, YIPF5, CLP1, TSPAN3, MSANTD4, CEP290, GTF3C4, BTN2A1, MRM2, COIL, MYO15A, HBS1L, PSME3, NSUN6, MRPL19, CKAP4, MALSU1, ALG1, SLC35A2, PSMC1, ACOT9, SLC49A4, RABL2A, ACTR10, AP1G2, LIG1, MRPL37, TRAPPC4, SP140, ATG12, THUMPD3, TESPA1, PRSS50, TRIM35, GZMK, PRKAR2A, CDC20, FAF1, COPB2, COG2, ANKRD24, SLC35F6, SC5D, VDAC3, UFSP1, CLEC2B, METTL13, SRXN1, SRP54, APEX2, CNP, SRSF5, SEC24A, CEP57L1, ATRN, TBK1, RIOK2, CLK1, SNX17, ECHDC2, DDX1, TMEM214, COPS4, TIRAP, SCO1, FASLG, GRSF1, RNF14, ANKMY1, ZNF622, SEC23B, SS18L1, ATG4A, GRAP2, DCST2, FGF17, MOV10, CCL4, GANAB, POLG2, AP2B1, JKAMP, ZC3H10, TFIP11, FTL, COPB1, DMTF1, CERKL, ABCE1, LTB, SH2D1A, NDUFV2, G3BP1, ETV5, NCOA4, LRRC42, SLC2A3, NEIL1, MRPL15, GZMA, PGM1, GNRH1, SLC31A1, FHIP2B, DCLRE1B, MRPL39, GSK3B, SFI1, FEN1, TOR1A, KIF12, SGSM2, UNC50, PELI1, GALT, BABAM2, ALG14, UQCRFS1, ALG3, NDUFAF4, ANKAR, ATP5F1C, ALAS1, ADAM8, TRIM32, UBE2K, TBCC, ATP5F1B, FADD, CDK3, CCDC14, MPV17L2, WASHC5, UBASH3A, TXNDC9, RPP25L, SLA2, C11orf21, VDAC1, PSMD6, SLAMF7, CCDC88C, TJP1, FOXE1, CASP9, PIK3R4, CCT7, TTLL3, SF3B3, TSG101, MRPL3, MMADHC, RHOA, CROT, WDR3, DOLK, UMPS, OBSCN, TFG, ZSWIM1

Column: Supp_Tables1-5.xlsx-Supplemental_Table_4-Supplemental_Table_4_LT-related_genes_in_three_modules
Caption: (9,10). The age distribution and the frequency of lymphocytic thyroiditis (LT) are presented in **Supplementary Table S1**  Supplemental data
Genes (394): CLEC2D, TRAT1, FCRL5, SIGLEC1, BIRC3, GPR34, SPAG4, LILRB5, SIRPG, IL10RA, HLA-DRA, CIITA, ITGB2, ITGAM, BLK, CD52, SERPING1, POU2AF1, IKZF3, DOK3, IRF4, TNFRSF13B, NIBAN3, CRTAM, CD6, SIDT1, APBB1IP, STAT4, TLR10, CTLA4, MYO1F, CLEC10A, CCL4, RASGRP4, PYHIN1, SLAMF1, ALOX5, SNX10, FCRL2, OR2I1, MZB1, NCF2, LY86, ICOS, FCGR1A, ADCY7, BTLA, ITGAL, TNFRSF17, MS4A4E, LIMD2, IL10, IGLL5, NCOR2, CD180, GNA15, DTHD1, TIGIT, ACY3, PDCD1, EXOC3L4, HAVCR2, PIK3R6, CAMK4, KLHL6, RGS18, CST7, EBI3, SKAP1, C3AR1, CSF2RA, SLAMF8, CD48, CD209, F13A1, IL12RB1, GPR65, STAB1, CD3D, CD68, C1R, GZMK, SAMHD1, GAPT, FCHO1, ZCCHC18, IL2RG, THEMIS, CYTH4, CARMIL2, GPR18, LCK, SELPLG, IKZF1, TFEC, RGS1, FAM78A, MYD88, GPSM3, P2RX7, SLC7A7, C1QA, HLA-DOB, SNX20, FOLR2, CCR1, LAPTM5, FCMR, ITGA4, RNASE2, SLAMF6, FCGR3A, SH3BP1, VAV1, LAT2, CD79B, NCF4, CD86, INPP5D, HK3, BATF, HCST, CCDC88B, SLA2, PNOC, CD8B, BIN2, SIGLEC10, TLR8, ARL11, ADGRG5, GBP5, MS4A4A, SH2D1A, LAG3, ARL4C, ARRB2, ACAP1, JAML, CLEC7A, KLRB1, ZAP70, CTSS, ITGAX, MEI1, WDFY4, PTPN7, AMPD1, CD300A, DGKA, CD2, ADORA3, CLEC17A, PTPRO, CCDC88C, C16orf54, RAB37, CD69, ITK, PIK3R5, RUFY4, PTPN22, RNASE6, HLA-B, SAMD3, FCRL6, MS4A6A, MNDA, IL2RB, CD19, CYBB, ZC3H12D, P2RY10, TMC8, TREM2, TYROBP, P2RX5, TCL1A, DAPP1, PAX5, IRF8, LTA, LRRC25, CD244, SPN, TRPM2, ZNF831, NFAM1, GPR171, LAX1, TAGAP, CD4, TMEM150B, DENND1C, FMNL1, WAS, GPR174, TLR6, ARHGAP25, IRF5, CD5, LILRA1, IGSF21, BTK, TBXAS1, MARCO, IL5RA, ARHGAP9, TNFAIP3, LY9, SAMSN1, KIF21B, CD28, SLAMF7, SIGLEC14, CSF1R, SLFN12L, CXCR4, TNFRSF13C, ZNF683, FCER1G, LCP2, TLR7, TASL, FCRLA, CCR4, WNT10A, TLR1, GZMH, MAP4K1, STK10, RNASE1, HLA-F, CXCL13, CCR5, RASGRP1, MSR1, CD8A, FASLG, CD96, DOK2, LILRA2, CARD9, CERKL, PTPRC, APOBR, MS4A1, RHOH, EVI2A, PARVG, TMC6, LILRB4, PLD4, UBD, RAC2, RASSF5, CD84, CCL3, CARD11, UBASH3A, CR2, NOD2, CORO1A, TNFSF8, C11orf21, HCK, P2RY13, CCL5, NKG7, TTC24, ADAM8, C5AR1, GZMM, C1QC, CD7, CD37, SP140, CD74, ARHGAP45, EOMES, SIGLEC7, ZNF80, SASH3, CXCL9, NCF1, PTAFR, TESPA1, VENTX, JSRP1, SLC37A2, SIRPB2, AKNA, NLRC3, RAP2B, CD33, TRAF5, TRAF3IP3, FCGR2A, FPR1, LILRB1, P2RX1, CD247, C1orf162, KCNAB2, TBX21, FCER2, CEACAM4, TNFRSF18, TSPAN32, CCR2, FPR2, RUNX3, KCNA3, GFI1, WIPF1, SIGLEC9, FYB1, CD163, VSIG4, DOCK2, IGSF6, CD3G, TLR2, DEF6, CD79A, CD14, LAIR1, CD3E, BTN3A1, SELL, LILRB2, MS4A7, MATK, CR1, IL2RA, HSH2D, NCKAP1L, PATL2, OSCAR, CD27, ADAP2, PLCB2, FERMT3, FCRL3, FPR3, LCP1, ARHGAP15, PRKCB, PLEK, ARHGAP30, PSTPIP1, NLRC5, JCHAIN, HCLS1, POU2F2, SMAP2, AOAH, STAP1, ARHGAP4, AIM2, PIM2, MRC1, DOCK10, SIT1, PLTP, KCNN4, PRSS36, FCGR2B, RASAL3, FCRL1, LST1, SCML4, SPI1, ADAM28, ZBP1, C1QB, LILRA6, LTB, CD53, LYZ, SLCO2B1, GZMA, CALHM6, PARP15, TMEM156, ALOX5AP, NLRC4, CYTIP, PIK3AP1, C2, PCED1B, APOBEC3D, GRAP2, AIF1

Column: thy.2017.0359.nxml-Table-KEGG_pathway
Caption: upregulated in the LT-related yellow module and the aging-related tan module are listed in **Table 3**  Genes Involved in the Immune Response from the LT-Related Tan ModuleT-cell receptor signaling pathwayZAP70CD247PTPRCPDCD1RASGRP1GRAP2CD8ACD8BCARD11ICOSLCKCTLA4CD28CD3DAutoimmune thyroid diseaseFASLG
Genes (15): CD247, ZAP70, CTLA4, ICOS, RASGRP1, CD3D, LCK, PDCD1, GRAP2, FASLG, CARD11, CD8B, CD28, CD8A, PTPRC
